Paper: PMC4561941
Gene lists read by software from the paper's tables and supplementary files (Rummagene). Names were converted to human gene symbols, whatever the organism studied; row order is not kept.

Column: BMRI2015-428195.nxml--Gene
Caption: GHR and OMIM records. The results of the reference standard analysis are listed in **Table 6**  Ranking and MAP for genes related to Parkinson Disease confirmed with reference standardLRRK2PARK7PINK1SNCAGIGYF2NR4A2VPS35PARK2ATP13A2GBAUCHL1PRKAG2SNCBPLA2G6PDE8BNDUFAF3FOXRED1NDUFA11NDUFA1NDUFAF2NDUFAF4NDUFAF5NDUFAF6NDUFS1NDUFS2NDUFS4NUBPLSLC6A3DRD4FGF20SNCAIPNDUFV2STX1BNDUFV1HPPARKMAP
Genes (36): ATP13A2, DRD4, FGF20, FOXRED1, GBA1, GIGYF2, HP, LRRK2, NDUFA1, NDUFA11, NDUFAF2, NDUFAF3, NDUFAF4, NDUFAF5, NDUFAF6, NDUFS1, NDUFS2, NDUFS4, NDUFV1, NDUFV2, NR4A2, NUBPL, PARK7, PDE8B, PINK1, PLA2G6, PRKAG2, PRKN, SGSM3, SLC6A3, SNCA, SNCAIP, SNCB, STX1B, UCHL1, VPS35
